Gene lists read by software from the paper's tables and supplementary files (Rummagene). Names were converted to human gene symbols, whatever the organism studied; row order is not kept.

Genes (1226): CDK2AP2, SFRP1, SMAD1, ACTR2, TNNT1, APOE, STK25, KLK6, ILF2, RALY, CRLF1, ELANE, HLA-B, CDS2, CERS6, CXCL13, ALDOC, KRTCAP3, JKAMP, BID, WWP2, SH3BGRL3, RTCB, TPD52L1, NUCB2, ANAPC1, TMEM71, ZNF714, GCDH, HGH1, UNC45A, RRP36, PSMB3, UCHL5, BCL7B, MDM4, MRPL13, GABRP, RPL23A, WDR43, SLC38A1, E2F8, TPM2, MTCH2, IMPA2, ARHGAP1, HNRNPAB, TAX1BP1, SDC1, GATA3, RAB6A, ZWINT, EIF2S2, IRAK1, GJB3, IFI6, VGLL1, IFITM3, SLC38A2, AGR2, MIF, PTN, RPS27, RBIS, PLOD3, PISD, FXYD6, BHLHE40, GTF3A, GET3, ECI2, SF3B5, OXA1L, FOSB, LDHB, AGPAT2, MACROH2A2, MYL12A, REPS1, CYCS, TM7SF3, RAB7A, CRIP2, PGS1, HDGF, EAPP, KHDC1, PLEKHN1, HPCAL1, ROPN1, TXN, VCPIP1, EFEMP1, LYPLA2, TATDN1, AFF3, CCT3, ST3GAL1, FASTKD4, HBS1L, PYURF, CLDN10, BTG2, GSTP1, ETFB, CAMTA1, MCM4, BTG1, LMF2, CCT7, PAXX, ISG20, TPM3, APIP, G6PC3, SF3B2, ECHS1, HSP90B1, GNB4, PPL, PLXDC2, TPI1, ITM2B, PPP1R1B, COMT, HSPB1, IP6K2, GIPC1, ATP1B3, ARV1, MIEN1, HAPLN1, RNF24, CCT6A, HNRNPM, HTT, EFHD1, BICDL2, C6orf62, MPC2, CD59, MVD, ADH5, CTSA, LMO1, KCNG1, CCNB2, FDPS, LAGE3, RBMX, TAGLN, MPZL1, ANO6, PFKP, ARG2, PCOLCE, ALDH3A2, A2M, PARD6B, RPL23, P4HA1, YWHAQ, MRPL57, TRAF7, KLK7, PYCARD, CDKN3, YWHAH, STARD10, RAB5IF, UGP2, RPL13A, CIB1, EHF, IGFBP4, HSPA8, DDX39A, NOP58, EMC3, DCTD, RPL35, NFIB, OGDH, ARPC5L, PHB2, ELP5, GFUS, ARF1, CD164, CD24, TENT5A, OTUD5, ZFP36L1, SCAF11, EIF3D, NDUFB4, RFC4, KLF5, SERPINI1, MFAP1, MAGED2, SMYD2, HMGN2, EEF2, DHRS3, BYSL, HLA-C, SMIM14, PIN1, CAT, NBDY, KIF1A, PSMC1, MYL12B, RPS11, CA2, HDHD5, CALU, TTLL12, MAD2L1, MAL2, CEBPB, C1QBP, SCGB3A1, ANAPC7, CGAS, PHF19, PPP1R15A, ECRG4, RAI14, HES6, SDCBP, APOLD1, TRAF3IP3, NIFK, GPNMB, RELL1, RETREG3, SLC30A9, HMCES, ARHGAP5, CDC20, TMX4, XRCC5, BTG3, CBX6, PRDX1, ADD2, NRBP1, PSMA7, AUP1, GPX1, MARCKSL1, PRSS23, EIF1, DEPDC1, EZR, ZNHIT1, RPL19, CACYBP, GSN, NFKBIA, ISLR, C9orf78, HLA-DRB1, STOM, GLG1, PPFIBP2, ITGB1, TSPAN3, SUGT1, PCSK1N, DYNC2I2, NCAPH, RTKN2, CLU, CRB3, FKBP9, RTRAF, AQP3, PCBP1, CNP, SLC38A10, CSTB, CSRP2, CD47, ARPC5, MXD4, SCMH1, EGR1, OCIAD2, NCSTN, KRT15, SOCS3, IMPDH2, MRPS26, FAM107A, ZNF606, NFKBIE, PUF60, CLDN1, PSMB6, KLK5, FBLN2, FABP7, DUSP1, NR1H2, ETNK2, SLC16A3, HSPA4, CCNA2, SLC43A3, LMO7, CKS2, HMGN4, ZKSCAN1, TCEAL4, ATAD2, NHP2, C5orf63, SMOC1, PAM, CALR, SLC12A2, CHMP1B, LGALS1, TBC1D7, ARHGDIB, GOLGA7, RNASEH1, TTC39A, FMOD, CCDC136, S100A16, TFG, MUTYH, RANGAP1, ATP6AP1, SERINC1, SNCA, HACL1, SLC2A1, TIMP1, TPP1, NEDD9, ARPC4, CSTPP1, RANBP1, ZFP36L2, RBM39, HPGD, CANX, BOK, KLK10, HMG20B, KRT23, RPS6KB2, CAPZB, MYNN, TRIM16, RAN, CCN2, VRK1, PSMB7, AP1G2, KLF10, ARHGAP18, TMEM14C, CBFB, ACAN, SLC25A1, ZNF350, SFXN5, ANAPC16, ATP5MC2, PSMB2, SNORC, PQBP1, SERPINA1, HNRNPA3, TMEM203, SRSF3, ING5, RPL9, RPL34, EIF4B, C8orf82, PSPH, SFT2D1, KRT10, C3, RPL7L1, SLC39A13, FAAP20, HSCB, RPL8, JUP, SNRPD1, SNX3, TYMS, RNASET2, CRIP1, TMSB10, JUN, RAET1L, ATP6AP2, SSR2, CCND1, CNNM4, PPP2R2C, PSMD3, HINT1, PUM3, PHGDH, TFAP2C, SOX9, NHERF1, ACTG2, DUS1L, LGALS3, BRK1, MRPS18B, NDUFS1, PAIP2, ASS1, PABPC1, DNAJC4, UGDH, C19orf53, MUL1, NFKBIZ, NINJ1, GDF15, GALNT11, MIMS2, ECM1, COL6A2, ASF1A, QDPR, CALM2, GLUL, C1orf122, XRCC6, CDK2AP1, PDIA3, ELF3, QTRT2, U2SURP, SYNE4, COMMD8, GSTM3, CCND3, PPA1, EFNA1, SRSF6, HEBP2, NECTIN2, ATP6V1D, HID1, PTMA, DSCC1, PPIC, COMMD7, RPN2, KMT2C, STAP2, SNRPN, ZFP36, VTA1, RAB2A, CYP27A1, GADD45GIP1, GOT2, ATG101, TIMCC, CHCHD3, CCDC167, LIMCH1, ZNF208, ZNF232, CCNB1, CALB2, SLC39A11, PGD, RPL21, UGT8, NDUFB9, IARS1, ZNG1A, SAP18, NUDT8, UQCRC2, TMBIM4, KRT6B, PAFAH1B1, COASY, SDC4, PRKAR1B, TMPRSS3, HLA-DQB1, S100A10, LGALS3BP, LAD1, EIF6, AIF1L, PSAP, MIA, TGFA, PRELP, ICA1, CDC42EP4, SLBP, KHK, TRIB1, STAC2, ANXA3, CEBPD, HILPDA, EXOSC4, FABP5, TSEN34, FPGT, ADI1, TM4SF18, TPM4, MIDEAS, GORASP2, AZGP1, SCGB2A2, NAMPT, STMN1, TPM1, IFITM2, TMEM14B, RAD23A, BCL7C, NUDT5, COL9A2, KIF5B, ALKAL2, TCF25, SLC33A2, ILF3, MAGOH, CHMP2A, HNRNPD, ZNF511, BST2, ZBED3, FBXO27, TCP1, MYLK, HNRNPA0, H3-5, COLGALT1, HSPA2, FNTA, ZG16B, ARRDC1, PIMREG, SNU13, BICD2, COL11A2, DSG2, MRPL3, RDH10, NPC2, EEIG2, NNMT, VPS29, SLC3A2, GTF3C2, ANK3, BUB3, KIF2C, TMEM70, MAD2L1BP, CLDN7, KCNS3, GAMT, PGP, DYNC1LI2, MARCHF6, SYNGR1, MUC16, NIT1, SPDEF, PLAAT3, TMUB2, PDIA4, IFITM1, RPL37, MAP7, DAZAP2, AK2, ST6GALNAC4, WARS1, NHERF2, DDOST, STARD3NL, CHID1, NAA10, KDELR2, DNPH1, HMGB1, PRELID3B, POLR2C, BCLAF1, TCEA1, EXOSC8, SSU72, A2ML1, MYH9, GPAA1, INTS1, ARL1, PRKAG1, BSPRY, PKP1, FHL2, TMEM219, RPF1, PSMA4, AKR7A2, PPIA, KCNQ3, FBXO2, TRAM1, SRSF2, P4HB, CTSB, DOHH, CAVIN3, PLD3, MAGEA3, AP1B1, SCAND1, SSR4, CTSV, LMNA, ELAPOR1, OGFR, PMF1, TSPAN1, RRP7A, PIGT, PRPS2, RPL31, AQP5, ANXA2, IGFBP7, XBP1, ABHD12, PRDX4, NIPAL3, ATP6V0B, MGP, TKT, NUDT14, SOX4, UQCRB, APEX1, PERP, GALNT6, IMP3, SPTAN1, UBE2S, HOOK3, SARAF, FOS, MTHFD2, WRAP53, ATP5PO, WIF1, KLHDC3, TMED10, DDX21, ENDOV, PRPSAP1, ANXA11, LAMTOR2, GABARAP, PNP, PNRC1, CTNNB1, R3HDM2, ACTL10, PRMT7, ABRACL, TRIM41, RPL29, PEG10, EMP2, SSR1, INPP1, TRMU, PTTG1, HSPA4L, PPA2, TSC22D3, PGK1, TOR1AIP2, CYBA, HES4, PDLIM7, ZDHHC12, PFN1, PSMC4, PLSCR1, TIMM17A, CST3, FUCA2, ESD, HNRNPA2B1, REX1BD, RNASE1, RPS20, GRN, WDR45B, H2AZ1, ERO1A, ERBB3, VKORC1, CLTA, HERPUD1, CACHD1, UBL5, C1orf74, POLE4, F12, MACROH2A1, SEC13, CKB, SRP9, GTF3C6, LSR, AKR1A1, PABPN1, CRTAP, PTK2, BNIP3L, ITPA, OSGEP, RAB31, HMMR, CRLS1, TMEM45A, MFAP2, ANP32E, FNDC10, NSMCE2, B2M, CRAT, GPX4, TSPO, SPOP, SH3BGRL, ARF6, NUP88, ZCRB1, GGCT, NDUFS6, SENP5, TALDO1, ACTN4, YBX3, ARL6IP5, NDUFA1, RPL10, POTEE, CP, DPAGT1, SEC22B, ARFGEF1, GUCD1, CRYBG1, LAMB2, PGAM1, WIPI1, SEPTIN4, SYNCRIP, FTH1, PDCD4, GADD45B, EPCAM, EID1, SERBP1, SMARCC1, PLAAT4, RPL14, IGFBP2, CNN2, JPT1, ZNF568, ATXN10, NAE1, GTF3C5, GNG4, TCTN3, AURKAIP1, CHCHD7, GRHPR, LEPROT, PLGRKT, TACSTD2, ALDOA, FOLR1, SLC39A4, FBLN5, APP, SOD2, RFXAP, ADM, PTGES2, PTOV1, TPT1, WDR54, PEBP1, TRAPPC6A, BGN, ATF4, TMEM179B, WDR4, CCNI, DEGS2, RAD21, TFF3, MRPL9, RUVBL2, DDIT4, SGCE, EMG1, MMADHC, RLN2, ALOXE3, ACTG1, MINDY3, PFN2, NES, HDAC2, CBR1, PSAT1, FNDC3B, PLK1, RCAN1, BCL6, LCN2, DOCK5, RUSC1, CRYAB, LTAP1, KRT16, PLP2, TMEM263, PPP1R14B, USP22, KDELR3, TFF1, LYRM4, COL9A3, RTP4, VWA5A, ATP5MF, SERPINA5, TMBIM6, TOMM34, NR4A1, SLC26A2, MRPS10, CXCL3, FBXL6, HAUS4, CHST2, MAPK6, BLOC1S1, RPSA2, DLX5, DNAJC3, SSBP2, RAC1, DSG3, ID2, RGS2, LPIN3, SPTSSA, QSOX1, RBP1, TOB1, CYB5R2, MFSD1, PRCP, UCHL3, SAA1, RRBP1, TUBA1A, NUPR1, EXOSC2, PPP1R14C, SBNO1, BLVRA, OSR2, THEM6, COTL1, SYAP1, RPS16, SLC4A11, RAMP1, HSPA5, PAFAH1B2, TOR3A, ALDH6A1, CDK6, EIF4EBP1, ABITRAM, RB1CC1, ACP5, MDH1, JUNB, SLC7A8, SHKBP1, PYCR1, TMEM74, B4GALT1, GLB1, ELN, MRPL2, CDC42EP1, ACTN1, KRT18, RBPMS, CDCA8, CXCL2, RPS25, CD82, POLD2, SDC2, CCT8, NEK2, MRPS15, BIK, TWF2, SAMM50, NDUFS5, COL2A1, ZSCAN1, B4GALT3, H2AJ, HSF1, CSRP1, TMED9, RPA1, SLC75A1, CTNNA1, CARS2, PPID, NPY1R, ARPC2, ARMCX3, CYC1, TRIM29, ANXA1, NDRG2, NAT1, RABL6, CCT5, SPCS1, TOR1A, H2BC5, SIL1, MRPS34, CALCB, KHDRBS3, MAGED1, MRPL10, CCDC127, SELENBP1, ATF3, TMEM147, RPS15, BMPR1B, ARMC6, RERG, ADNP, KRT7, LIMS1, NF2, COX6A1, LAMP2, CLPP, RARRES1, DSC3, MCM5, TRA2A, PRDX6, GPRC5A, DUSP23, TRPS1, KRT5, RAB3D, NPM1, CHI3L2, RPL39, NICOL1, KRT17, FBP1, C1R, GMPS, RRM2, CAMLG, ACAT2, NAPRT, CENPW, TKFC, CFAP276, ACAA2, BOP1, TAGLN2, CYP4F12, TRABD, DECR1, FBLN1, MRPL37, TFAP2A, LAMTOR4, FBXO32, MT-CO2, TSPAN4, SORBS2, HADH, RCN3, UQCR11, JOSD1, FDFT1, FRZB, CXCL16, TMCC1, RASGRP1, CORO1B, ENY2, SUPT16H, SLC25A33, EWSR1, CLIP1, DCPS, TSR2, VDAC2, EMC4, COMP, SGK1, STAMBP, ITGB1BP1, PSMA3, TEX264, PLEKHB1, LGMN, SUSD3, ELOVL6, BACE2, PLEC, NAGK, PTTG1IP, ASAH1, SLC39A6, ENO1, HTATIP2, APLP2, CDKAL1, MED27, NME1, POR, DGKH, GHITM, CFLAR, CAPG, ANXA8, APOD, ETFA, MRPL27, SDF2, SLAIN1, RRP1, KIF22, ALDH4A1, LRP8, TGFBI, CAPN2, RNF7, NOP53, ASPH, NDUFA9, PPT1, SUCLA2, NCCRP1, ARRDC3, CPQ, ATP6V1G1, ERRFI1, VMP1, SNX6, ABHD14B, KNSTRN, TNFRSF12A, SAPCD2, ORMDL3, GNAS, S100A4, RPL15, SETD3, CTTN, PDCL3, SUSD2, HMGXB4, ID4, MYBL2, DPY30, GYG1, ELP2, UBE2D2, CHD9, ST14, MUCL1, ACTB, CALM1, FTL, PDK3, CCT4, SLC39A3, PFDN1, VPS28, HACD1, LSM4, KCMF1, TMEM183A, QPCT, GLO1, MXRA8, MLPH, PRSS12, SEPTIN7, BLVRB, DPYSL2, NONO, UBC, CAPS, RSU1, LY6D, SQOR, RPL30, INPP5A, TNS4, SERPINB5, CYB5A, PHF20L1, EMC7, DTYMK, H1-0, LRRC59, TXNDC9, BBOX1, NKIRAS2, SRARP, TMEM205, ACSL3, HSPD1, EIF2S3, SLC39A7, PAFAH1B3, PEF1, PCMTD1, KMT2E, ENTPD6, SMS, DCUN1D5, MCRS1, S100B, ARFGEF3, WFDC1, ELOVL5, LONP2, FN1, DERA, ARFIP2, ACTR3, SRA1, PA2G4, DGAT2, MAGEA6, COX6C, GUK1, MZB1, RPL37A, CRABP1, RNF130, PYGL, CFD, NUP62, SLC35B2, CTSF, PCDHB6, RAB25, CD63, UBA3, DEK, ACOT7, TLK1, SLC25A37, SNAI2, NUDT16L1, SLC52A2, FCGRT, ZSCAN25, YBX1, RHNO1, HSP90AB1, MET, TMEM79, CDC123, ANGPT1, TUBB6, TIMMDC1, TIMP3, ITM2C, VDAC1, EYA2, HSP90AA1, SELENOM
Column: jci-134-164227-s199.xlsx-HCI001_SS2-gene

Genes (1234): MRPS7, PPP1R12A, SERINC3, PDZD11, MYL12A, ANXA8L1, AURKA, INO80C, POP7, PGRMC1, SLC25A11, AMZ2, GPX4, ATP5PD, RMND5B, RHOA, CHMP1A, DUT, CD2BP2, KCNJ3, NCK2, ARL4C, EZH2, APOD, AGR3, RALY, POLR2F, UBA52, KRT17, UBE2B, ALG3, DDIT3, RASSF1, BTG2, CXCL13, SRSF9, LITAF, HIBCH, CAPS, S100A11, KLK7, MPC1, BCAS2, TFF3, TMEM126B, G6PC3, PKIB, ECI1, DTNB, EFEMP1, CRIP1, RCN1, NUBP2, RPL34, RND3, CCDC124, BACE2, RAB4A, OPTN, RBCK1, PAPSS1, RPS8, FASTK, LSR, GAPDH, PTOV1, TOB1, KLK10, TM7SF2, PCSK1N, APEX1, BCAP31, TMSB10, FUCA2, ALDH9A1, HSPA5, KRT7, ACSL3, UBE2L6, ME1, INTS11, KDM5A, NDUFS8, NDUFC2, PPM1J, TASOR2, ALKBH7, EFNA1, PNPO, ZFTRAF1, GNB2, NAPA, OAT, GDF15, ACAT1, MDM2, RPSA, UNG, DDOST, IRF2BP2, MSLN, CETN2, TCTN1, DCXR, EMP1, SDC2, TIMM17B, CSTB, MTSS1, SERPINB5, EAF1, SNRPE, ST6GALNAC4, SLC39A11, AHSA1, SORBS2, PRELP, FLOT1, TSPYL1, PPP6R3, BMPR1B, CST3, MDH1, DNAJC3, NDRG1, SOD1, IL6ST, RUSC1, TSPAN1, DSG2, TMEM176B, SPON2, GRINA, ATP5PB, CEBPB, KDM5B, RPL19, RPS3, GSTM3, PSMB8, CCT2, NAXE, CHCHD2, NDUFA5, IFRD1, DEDD, CACNG1, QDPR, SUPT16H, MTPN, DNAAF11, PSMD9, LY6K, RCAN1, IGFBP3, ARPC5L, KRR1, MCRIP1, MYLK, FBXO5, KRT19, BARD1, MANBAL, ANKRD12, THBS1, MRFAP1, SRARP, AP2S1, BRI3BP, NAT1, APBA3, RPL22L1, NFIX, KLK5, RPL13, CHID1, CCDC167, HSPB1, PLK1, KIF23, SIL1, TMEM59, STMP1, RACK1, NDUFB7, BIRC5, STK16, TRIM29, PRR15L, DPM2, SYNE2, RPL11, DGAT1, KLK6, OCIAD1, CCN1, SRRM2, CD63, ST14, BRD3, DDX21, AHNAK, IGFBP4, NABP2, EIF3H, MCRIP2, EIF3G, FOSB, POC1A, AIF1L, ASS1, APLP2, ACAA1, HACD3, MRPS23, ABRACL, SARAF, SDC1, DDIT4, TMCO1, RPL36AL, AKR1A1, BASP1, SLC25A37, GET3, TMEM219, PRDX3, GFRA1, RAMP3, NDRG2, BECN1, KRT8, EIF2S3, SCD, ACTG2, SNRNP25, PDCL3, LRP10, CRACR2B, ATP5F1A, UBXN1, PHF2, MCRS1, CDH3, PERP, PLAAT4, RPS14, FAM234B, LSP1, STMN3, CLDN7, IER5, GRHPR, TMED2, SEPHS2, AAMP, HIGD1A, FOLR1, VGLL1, PKIG, CENPF, ALDOA, TRIM2, KDELR1, MORF4L2, CCT6A, HSDL2, TPD52L2, PSMC5, HLA-B, SPAG16, HRAS, SLC38A2, FADS2, PSMA7, THAP5, RNASE1, CHRAC1, WTAP, PGP, EBP, POLR1E, FCGRT, OGFRL1, ZNF581, PDE6D, PFKP, TMED3, CPNE3, RPL14, IMMP2L, ROPN1, ITM2B, RAD23A, TAGLN, SMS, GGCT, WFDC2, STMN1, FBLN2, DARS2, OSBPL1A, LYPD3, NASP, TRUB2, ATG12, DNAJA1, NAA20, CNN2, PON2, CXXC5, LAD1, TIMP1, PRMT5, APEH, GLG1, RGS10, CAPG, CBX3, MRPL13, YIPF6, RMC1, KIF4A, UBL7, TSR3, ROM1, MARCHF2, RHBDD3, COX6A1, CHI3L1, GID8, C8orf33, PABPC1, CLIC1, TUSC3, SERPINI1, SLC25A39, PDK3, FLNA, VBP1, MAFB, SNAPC2, IDH1, NEMF, VDAC3, CYB561D2, HSPA9, SLC35E1, DNAJC15, LRRCC1, GPAA1, MPG, CDKN2D, FN1, TRIAP1, BAMBI, SLC33A2, CNBP, FAH, NDUFA11, DCTN2, HEBP1, COMMD5, MMP7, UNC45A, NPEPPS, TMEM45A, KRT23, MARCKS, ERP29, REEP3, MCOLN1, QTRT2, YWHAB, ZBTB20, TIMM17A, APP, CMTM7, RBM8A, RPL17, CSRP1, TSPAN6, CALD1, NECTIN4, TCP1, HAPLN3, NOTCH1, TNFSF10, ZNF706, COX6C, OAZ2, RNF157, TMEM123, TMED4, RTL8A, NPW, CAVIN1, STOML2, SLC35F6, SPTSSA, SUMF1, HADH, CCT7, RPIA, SFRP1, BLVRA, B2M, MUC5B, BNIP3L, ZMYND10, RNF121, QRICH1, DHRS7, TFCP2L1, MED24, CLIC3, NDUFA8, SDHC, MACROH2A1, LAS1L, MGP, RAB8A, NET1, EMC3, PRSS23, ADAM15, BAG3, UAP1, COPS8, C17orf58, KLF10, EVL, SNRPN, ITGB4, ITGB8, ELF3, ECI2, RTF2, COPS5, S100B, ELF5, NDUFAF3, DEPP1, HAGH, ETV6, FLYWCH2, CALM3, CIT, PSMD10, CLPP, ASPH, FEN1, REEP4, CASP2, PFDN1, LMNB2, H1-2, UBE2S, KLHDC8B, ARF5, CBLN2, LCMT1, PXN, ISCU, MMAB, EOLA1, DYNC1LI1, MRPS15, ATP1B1, LLGL2, DSC2, BAG1, CTSD, VEGFA, RMND1, ANAPC5, HMBS, TEX30, NTMT1, COPG1, NDUFB5, GOSR2, COPRS, CITED4, MZT2B, CTTN, STK4, HNRNPU, DCAF7, DCTPP1, PGK1, POLR3E, PPP2R1A, SYNGR2, SIAH2, CLU, DDB2, ABHD14B, FRZB, UQCRH, NME1, GPNMB, NIPAL3, ARPC3, LGALS3, CDC42, CAVIN3, MGST1, SPR, REV3L, HSPA6, SSBP2, ACTN1, RPL12, TSPAN14, LETM1, SUSD3, ECHS1, MAPK1IP1L, CYC1, PPT1, GSTP1, DNAJC19, PRSS33, DHRS2, RPS27, ACAA2, DMKN, EEF1D, NAGK, MYL12B, SGCE, MFN2, SPOP, SPTAN1, FAHD2A, FBP1, PCMT1, BLOC1S3, ARRDC1, THOP1, NOSIP, TPM1, GTF3A, TEX264, RNF34, NPY1R, TMEM230, GLTP, SCPEP1, CEBPD, RAB3D, KRT5, PRELID1, DAD1, PIGT, ITM2C, AHCY, MIMS1, ANAPC16, GRB2, GDI2, SAT1, ZNF428, PSME1, GFUS, PLA2G12A, H2BC5, FAM174A, NUCB2, BST2, KRT81, ANKRD40, SLC7A8, SH3BGRL, CFL1, GTF2E2, PAF1, EIF3I, CYTH2, SHARPIN, ERLEC1, CTBP2, ANXA1, CALML5, SF3A3, QPRT, CYB5A, S100A2, MAPK13, CLDN3, SPINT2, MRPL28, TPGS2, GLS, COL6A1, NUDT19, LYRM2, CCN2, SKP1, TRAPPC5, PAK1IP1, FBXO32, GPRC5C, TMEM63A, COMMD10, SRP9, PLEKHB1, UBE2E1, MUC16, PSMD8, NANS, PLXDC2, CRYL1, RPS13, COPE, SETD1B, DNASE2, TUFM, SLC25A3, FXYD6, MTX2, ABCF1, CAMK2D, CHMP5, DNALI1, ACADS, YIPF3, ALG5, UPF3A, SEC61A1, BRI3, HSCB, PDCD4, AMD1, SCNM1, SET, TINCR, TIMM50, HSP90AB1, CCNL1, TRIOBP, KHDC4, NUDT5, MAP1B, EIF3B, CD59, EEF1AKMT2, EIF3M, PHYKPL, PPP1R15A, HMGN1, DSC3, PRDX4, MLEC, ANKRD37, C1GALT1C1, TFPI2, SCAMP3, FAM177A1, NME2, H2AC6, FKBP1A, PDRG1, PAGR1, NCBP3, NENF, TIMM13, SUMO1, PRKAG1, CTSH, CSNK2B, CDK5, LGALS3BP, RNF149, NR2F6, ZKSCAN1, SUDS3, PTPN11, TMEM44, FAM107A, DRAP1, PSENEN, PTN, TMBIM4, SIGMAR1, SNRPB, HSD17B10, LDHB, RPS6, CCDC74A, STUB1, KLF6, MAGED2, CORO1B, UBE2T, SAP18, AHNAK2, SERPINB6, HPN, ARRDC3, SOD2, TMEM248, TUSC1, SLC5A6, GABRP, RHOC, TMPRSS3, C1orf35, CGA, LMAN2, EIF3F, DDX5, ZG16B, MXRA8, SMYD2, SFT2D2, H2BC12, RPN2, AUP1, MDFIC, CERS6, NIT2, AKAP8L, GAMT, ECM1, SLC39A6, S100A6, S100A4, FDXR, HIF1A, MRPL34, ST3GAL4, PBK, H4C3, TMEM147, CAPZA1, RSL1D1, CA2, COMT, HLA-C, COPA, ARHGDIB, METRN, CCND1, ANXA2, PPP1R1B, CRABP1, SCGB3A1, ALDH2, IGFBP2, PPP4C, DNAJC1, ISOC2, RPL8, PARK7, MCUR1, MINDY1, CYB5R1, CKB, ATP5IF1, IDH3G, CDKN1A, LSM4, PEBP1, CLK1, GCDH, TMEM176A, PIN1, TBCB, KRT18, THRAP3, PMP22, WSB1, MSRB1, FHL2, JUN, TNNT1, ALG13, KRT16, PLK2, SLC25A29, ZNF688, APOOL, EIF3L, CREB3L4, SEM1, TM2D1, FAM3B, SLC35B1, ECRG4, LCN2, SURF1, RAB18, ZNF462, TSPYL2, TM4SF1, TP53I11, SOX11, EGR1, HINT1, SEPTIN11, TTYH1, DSP, BLVRB, ATP5MF, MRPL10, GNPTG, STRN3, RRBP1, SEC13, IGFBP7, SMIM14, SOX9, ID4, COQ5, SNRNP35, AURKAIP1, RABAC1, SEC62, TCEAL1, HLA-A, MIS18A, MDK, ASTN2, GPX1, TIMM23, CDH1, UBE2F, PHB1, XPA, PSMB10, MAGEA8, PDK2, PSMA6, ZFP36L1, PTP4A2, MAST4, RBP1, ERGIC3, TMX2, GOLGA3, UQCRC2, SELENOW, ATP6V1G1, TMSB4X, INSR, SEPTIN4, HM13, SHISA5, LRPAP1, UNK, CCDC47, RPL31, COL6A2, MRPS18A, PHGDH, PRPS2, UGCG, TECR, TMX4, RPL27A, ANP32B, SERPINE2, RARRES1, AARD, COX7A2, VPS28, RPS12, GPR108, KRTCAP3, CLDN4, GSPT1, PRR11, GATC, TUBB, ENPP1, MED10, KIF22, INTS1, SUMO2, PTTG1, ATP6AP1, HMGN3, RPS6KB2, RPS25, ROPN1B, SLC12A2, RSU1, AZGP1, SPRING1, PRPF38A, BGN, NOL4L, OXA1L, EIF5A, PDIA6, NDUFA10, PAGE2, CHI3L2, FABP5, FARSA, POLR2K, MCL1, CD109, DSTN, NHERF1, P4HTM, DSG3, NDUFA13, HERPUD1, DYNLT1, LAMTOR4, SOX10, PDZK1IP1, NDUFB9, PPA1, TESK1, CAPN2, MAF1, MRPL52, IDH3B, SUCLG1, MB, RHEB, H3-3B, RPL23, KRT6B, RAE1, WDR45, RBM42, BABAM1, UQCRC1, MIA, PHKG2, PISD, FXYD5, SIX1, GYG1, UBE2N, PFN2, PLIN3, RETREG1, TSPAN13, KRT14, PSMC4, PRRG4, ATG3, SSU72, TUBA1B, DICER1, PRDX2, SPTBN1, MAP4K4, MECR, HMOX2, ANXA3, PLP2, SYT8, JPT2, H2AZ1, RPS19, FNDC3B, NPDC1, SGTA, PEF1, DPAGT1, AP3S1, BAD, VPS35, ELP2, ARF6, BHLHE40, TMEM150A, SDF2, BCL11A, SDHB, FST, ADM, CCNH, RBM3, MYADM, UBL5, OAZ1, ITGB5, CRYAB, SKIC8, GPT, PRSS8, UBE3B, COX7A2L, AGR2, MZB1, BID, CYSTM1, RAB1A, IER3IP1, NDUFS2, PMEPA1, TMED10, C18orf32, COTL1, VPS29, COL9A2, DDX39A, GSS, HEBP2, TM2D3, VIM, DTYMK, TAX1BP1, CRELD2, JUNB, ATP6V0B, TMEM9B, ISYNA1, SCFD1, HECTD1, ALG14, NUDT16L1, SZRD1, PSMB1, CPE, P2RX4, SPINT1, GJA1, SKA2, SPDYC, UBA6, HNRNPC, KRT15, KLF5, CBR1, RRAS, CACUL1, PSMA5, NME4, SLC2A1, MT-CO2, ZBTB37, CCNB2, RPL23A, GET1, ABAT, PSMB5, RNF24, NUDC, DCPH1, AURKB, TMEM263, SAE1, PSMD14, ATF3, TMEM205, ENO1, SGPL1, GINM1, PRR13, SERPINA5, SPG21, EMP2, MACF1, TAF13, PPP1CA, TUBB4B, PSMC3, CDKN2A, ZNF664, ST6GALNAC2, DCTN3, EPHB3, MYL6, WWTR1, CNPY3, IFITM1, MDH2, INF2, CFAP298, BUD23, ARPC2, BPGM, TLE3, CRYBG1, TOB2, C1orf198, ATP5F1B, CHP1, ZFP36L2, UCP2, TTC3, PUF60, NDUFAB1, WDR77, CXCR4, TFPT, PEG10, TMEM254, STXBP2, MYDGF, FAM32A, SPCS1, TMBIM6, TBC1D9, CD24, ACTA1, AP1M2, CDC37, SUB1, RAN, MGAT1, MRPS16, HSPD1, EOLA2, METTL9, ASAH1, SMARCD2, ZDHHC24, ELAPOR1, RALB, SNX3, FKBP4, SH3BGRL3, UQCRFS1, PFDN2, LMF1, TRAPPC3, RNF130, BTF3, SRI, PAIP2, PDCD5, PDHB, LAPTM4A, TUBG1, SLC25A1, ST3GAL1, MPV17L2, STARD10, IDH2, TMED9, PKM, NAPRT, SUPT4H1, KMT2E, H3-5, GMPPB, TFG, DNPEP, SMOC1, MFGE8, P3H4, PTGES3, ZFP36, RHPN1, PSMC2, NDUFAF6, SENP5, TOR3A, CENPX, TUBB2A, SOX4, EXOSC4, HMG20B, ERO1A, STAP2, EXOSC3, HP1BP3, APOE, YBX3, PSMB9, RPL26, PEX16, SLPI, PADI2, CDK6, DENR, BRK1, RAB31, GNAS, SLC39A3, TOX4, YBX1, CREB3, EEF1E1, SAA1, BCKDK, PARD6B, S100A10, MRPS21, RTN4, NGRN, RPUSD3, SNF8, TUBB6, ABHD12, IRF3, FOS, IFRD2, REEP5, EPRS1, PIF1, COCH, HNRNPA2B1, ANKRD30A, SLC25A14, KMT2C, PSMB7, CBR3, TMEM120A, MAD2L1, RPS24, FBLN1, TAGLN2, PRMT1, RPS16, TYMP, PRSS21, NFIB, MYC, STOM, MLLT11, PLOD1, ARL6, SEC11C, RPS20, VAMP8, BIK, IL32, GLRX3, NDUFAF1, DUSP1, ZNF506, RUVBL2, ACTA2
Column: jci-134-164227-s199.xlsx-H5097_SS2-gene

Genes (1180): TXN, RPS6KL1, FABP7, IFITM3, RAB11FIP1, PXDNL, TSPAN13, RPL32, BIRC5, BUD23, ERCC1, FNDC3B, KRT15, HNRNPDL, SCGB2A2, NCOR1, COLGALT1, PSMB9, SURF2, DYNC1LI2, RRAS, ATP5MJ, OPLAH, PFN2, TRAPPC4, FGFR1OP2, MCM3, ATP1B1, ITM2C, BLVRA, SLC39A3, SPINT1, ANKRD37, NOP53, ELOB, DUSP4, SUMO2, MT-ND4, MUC2, RABAC1, CD47, RTN3, SSR4, ALDOC, NDUFA11, ADM, RPS10, CDKN3, NOPCHAP1, TIMM50, SIL1, ACTR3B, RPL10A, TMEM230, CENPW, DFFA, EIF3G, ANKRD12, UBAC1, PPIA, INTS1, RPS24, CDV3, ARF4, PSMG1, ADPRS, RPL34, AREG, SFRP1, RPL37, H3-3A, IFI6, RPS28, EIF3L, ELOVL2, SRI, SRSF9, IDH2, CNTFR, ZNF524, ATF3, SNRPD2, RPL7A, CENPE, KRT83, SQOR, ZRANB2, RPS7, PLIN3, MPC2, MTDH, LYSMD2, RPS18, TRMT112, SRSF11, MT-ND4L, SURF1, RPS19, ACSL1, TCEA3, DPP7, PCBD1, TSC22D1, DGCR6, CD164, LRRFIP1, LDHA, H2AJ, STX10, TMT1A, TSC22D3, TTC22, GADD45GIP1, TMEM61, UQCRQ, MRPL58, RPP25, ARPC1B, EPCAM, ATOX1, LALBA, CDC42EP1, CPTP, COPZ1, OSER1, CYB5R2, MTCH1, BCAP31, ESR1, SNAP29, CLK1, SLC35E3, NGRN, CXXC5, UBA52, GMPS, TIMM13, AP2S1, KLRG2, RRS1, DOHH, S100A6, RNPEP, MRPL10, UBL5, LSM1, TPM1, OBSCN, TCEAL4, RRM2, RPS17, AMZ2, CAVIN1, ETFB, SLC27A5, SRM, MMADHC, CD63, COMT, MTSS1, RPSA, JPT1, LSM7, MT-ATP6, MORF4L2, CDKN2D, MFSD12, NDUFB1, VDAC2, CA2, PLAAT1, RPL14, PPHLN1, GPRC5A, ATP5MC3, MRPL23, PRR7, SSR2, BAIAP2L2, HNRNPK, GSTM3, STAC2, TACSTD2, SAR1A, CD2BP2, NELFCD, H1-0, PPP1CA, TARS1, MRPL37, HGH1, METRN, TRABD, SAP18, CTBP1, HPRT1, COPE, AURKAIP1, RHOG, DMAC1, ERO1A, GLRX, GOLM1, SQSTM1, CLNS1A, OAZ1, EFEMP1, SCCPDH, MARCHF6, PRSS3, MRPL48, CLIC3, LSM10, TFF3, PRPSAP1, S100A4, EMP2, CHI3L2, CD81, EIF3B, UROS, P4HB, FBXW5, RBIS, NCBP2, NR6A1, SPOP, SLC43A3, DDX5, C17orf58, HDAC2, EIF5A, POLR2L, DYNC2I2, RPL36, TMEM147, DENND1B, ETFA, POLR2E, BAG3, SPTAN1, PDIA4, KLHDC2, MRPS7, ACTR10, GDF15, ISOC2, HK1, ATP6V0E2, REX1BD, TMEM167A, PRRC2B, EBNA1BP2, ENG, PGAM1, STARD10, TUBA1B, CDK2AP1, ADAR, PGGHG, RPS2, NOSIP, YWHAB, LAPTM4A, RAB11A, EFHD2, TUBB6, PPIB, CIART, PLEKHB1, NDUFS7, RITA1, PLD3, HAT1, DEPP1, TMPRSS3, PRR15L, MRPL27, COPS8, ATP5F1D, SERINC3, APOD, RPL22, EMC4, UGP2, FKBP9, YIPF3, ILF2, OXLD1, CCDC86, PRDX3, COX5A, ST6GALNAC2, CD9, PSMA6, PITX1, ST13, EIF4A2, RBCK1, CC2D1A, KRT19, UBE2L3, TMEM45A, CD24, CCNL1, MAN1A2, TMED3, KLK5, PGK1, DSG3, ERH, CSTF1, MRPL12, RBP1, RPS13, ARRDC2, RAB5C, EIF3C, HERPUD1, OCIAD2, FBXO2, TMEM106C, CAPG, SOD2, QTRT1, TLE5, NDUFB7, ABHD12, DNASE2, DDX6, RPA3, STEAP3, NBL1, LLGL2, LYPD3, MZT2A, PAM16, EBP, SNRNP200, NPY1R, GNG5, MYO6, UBXN6, MAPK1IP1L, PRELID1, SLC39A6, GALNT6, RCN3, CALML5, SPTSSA, BAG1, RSU1, POLR1H, ID2, ZNF576, FBL, TKFC, NME3, RPS8, SCD, LPIN1, RPL31, CDKN1A, KPNA2, UBC, SSNA1, TTF2, CD14, FUOM, CDH1, CALCOCO2, SLIRP, HDLBP, BTG1, EEF1B2, MIA3, FLYWCH1, AARD, RGS10, ZNF83, TMED10, CTSD, DBI, KLK6, MANBAL, NSL1, TMEM259, SLC16A3, SET, CRYBG1, ZFP36L2, HMGXB3, APOBEC3B, PLPP2, MBD3, ZC3H15, CLTB, PPP1R1B, SNX3, NRN1, TMEM161A, UQCR11, SYNGR2, SUSD4, SLC52A2, NOM1, FAM120AOS, CYC1, ASAH1, NUDT1, HSF1, ISLR, FUS, P3H4, ZHX1, NSD3, PCF11, ANXA4, NFIC, PCSK1N, CDK16, GLUL, ADGRB1, FXYD3, DESI1, MYL12B, H3-5, LUC7L3, ARL4A, RGS2, PRR14, TSPO, SOX9, POLR1E, GABRP, SPG21, TAGLN2, PDLIM3, PKIB, CSNK1G2, HSD11B1L, CNN2, TECR, USP22, RPS6, SERPINA5, ANXA9, CCND1, GATA3, PPP1R14A, RAB25, ZC3HAV1, RHEX, RPL35A, ZNHIT1, HRAS, SGTA, TRIM44, RPS20, C8orf33, SIGIRR, SCGB3A1, FBXO32, RINL, PSMC6, TUBG1, CTSZ, RAE1, UBE2S, ELP2, RBP7, FBP1, MPG, COASY, EIF4B, RCN1, CTSA, GHITM, HSPE1, STUB1, NECTIN2, MMP7, EIF2AK1, NDUFB9, GALE, ACTL6A, DUSP23, ANXA6, UBE2T, LEO1, PRDX5, LY6E, RSRP1, CFD, IER5, SVIL, TMED2, FKBP1A, GDPD3, ZFP36, RPL5, EEF1A1, DDX41, S100A16, RAD23A, TALDO1, RPS3A, ATP5PB, ATP5F1A, TWF2, ROPN1B, POLR1G, HSPB8, ZFP36L1, MIA, SARAF, MROH1, CLDN7, FABP5, PRSS21, CRAT, RANGAP1, SERINC1, MRPS30, PDIA6, RPL6, PRPF6, CXCL13, SERPINB5, PRMT1, RBBP7, ATP6V1G1, ICA1, SLC25A3, MAP2K2, SRP54, CPNE3, GPR108, HSPA8, TMEM176A, ACTG2, SNX17, TSR2, NDUFA13, CST3, RAD23B, CKMT1B, NOP56, RAMP1, KRT14, SPHK1, SOX11, DCTN2, GASK1A, G3BP1, LAMTOR2, ACTG1, HID1, ADAT3, YIF1B, MCRS1, RPLP2, ERGIC1, SMYD2, TMBIM6, GPX3, FXYD5, RPS3, RPS4X, RPL27, RPL13, CDC34, DAAM1, SERTAD1, SRP68, RAC2, RTF2, SGCE, DERL2, SPATA20, COL9A2, TMEM248, HLA-C, HSCB, PHLDA3, LY6K, BASP1, SNU13, KRI1, MZB1, NDUFS3, CCT4, P2RX2, CYBA, KRT18, BCKDK, BNIP3, RPL30, ARFGEF3, RALGDS, CREB3L4, JUP, BAG4, RELL1, TM4SF1, RPL9, PSME2, MRPL43, TMBIM4, DUSP1, HAUS8, DEGS2, HSP90B1, PRELID3B, TPM2, RNF4, SRARP, DMKN, PYCARD, MAP2K3, RPS9, RHOB, RPL35, TPRA1, PCMT1, MFAP1, MICOS13, TMX2, RNF126, GNAS, PISD, CD82, VGLL4, GSTM1, SRSF3, UBE2N, PSMD3, SECTM1, LRRC14, GDI2, RPP25L, PLIN2, COPS5, RAB22A, NUCKS1, KTN1, NES, MFAP2, KRT8, RPS11, SIAH2, MLPH, MAL2, MAP1LC3A, MED24, ZFTRAF1, DNAJC7, MARCKS, SLC35B1, RPS16, MUC1, LGALS3BP, HNRNPM, TMA7, EMG1, JPT2, MXD4, RPL23, MRFAP1, MRPL57, SMIM14, NHP2, BCAT2, BHLHE40, KCNMB1, MAGOH, MOB1A, EIF3K, ARFGAP1, TFDP2, MDFI, JKAMP, TOMM20, LAMP2, TSSC4, COX7B, RASSF1, TBCB, PTGES3, CCDC85B, UXT, UQCRB, PERP, PSMB4, NDUFS5, MRPL40, GCAT, EIF4G2, SLC3A2, RPL26, ECI2, LRRC61, PSMB6, HACL2, MT-CO2, SAP30BP, DYRK4, EEIG1, ALKBH7, MRPL34, KRT81, NMRK1, ACOX2, SMIM5, ANKRD30A, TMSB4X, RPL15, MT-ND5, SYNE2, TRA2B, TRAPPC6A, MRPS17, CRYAB, CREG1, TCP1, PTPN2, DNAJC4, HLA-A, HAGH, RPLP1, KAZN, ASS1, ZG16B, RPS19BP1, SPCS1, AQP3, VWA1, FAM107A, BMPR1B, DHRS11, OGT, TRIR, ACYP1, CANX, RBBP6, SLC12A2, KDM5B, UQCRFS1, POLR3H, ACTA2, SDHC, DBNDD1, UBE2I, PDHA1, DGAT1, ALG8, CMAS, NTHL1, RPS25, MRPS12, STIP1, PUSL1, ZNF91, EZR, ARL4C, KLK7, HLA-B, UNC50, H2AC8, HNRNPF, BECN1, DNPEP, RPL39, ATIC, DSG2, CCT8, SAT1, MED10, UBE2D3, GORASP2, MYL12A, FARSA, CD320, BID, NHERF2, CBX6, ADIPOR1, AGR2, OS9, CHRDL2, CLDN10, AGPAT2, SH3BGRL3, SBNO1, ATP6AP2, DDAH2, GPX4, TYMP, PSAP, EIF1, NUP85, FKBP11, PRDX4, POLR2F, COQ2, KIFC3, YDJC, SRSF2, AUP1, MGP, NDRG1, IRX3, COX4I1, SELENOW, FDCSP, EPRS1, MGMT, ANXA2, SERBP1, DHRS7, EGFL7, ATP5F1B, AFF3, FUT2, PHPT1, CTSC, MRPS25, GTF3A, LGALS1, ETNK2, S100A13, RPL18, ACO2, CENPV, MCEE, NCK2, NINJ1, ARLN, USP9X, AGR3, MRPS21, BCAS4, SPTBN1, STAP2, ANXA7, SPCS2, C3, KCNQ4, ZYX, NFIX, VPS28, NADSYN1, PQBP1, REEP6, GPX1, PRDX6, XBP1, NUDT16L1, INPP5E, SELENBP1, OTUB1, PSMD12, RPL12, CCNDBP1, TRAPPC5, RHOC, SSBP2, ISG20, MATK, RPN2, RAN, EXOSC4, SEC63, RPS14, APRT, MFF, ARF6, CA12, TBL1XR1, PRKAR1A, COX6C, MRPL54, HSPA6, C19orf53, AIF1L, PLAAT4, ELF5, CCL5, MT-CO1, KLC3, SRP9, MT-ND1, LSP1, ISG15, EDF1, ADD1, H2BC15, EEF1AKMT4, C8orf82, YPEL5, MLST8, TXN2, RAB2A, ATP6AP1, SYNE4, RPA2, SAE1, DNPH1, CIAO2A, RPL3, IL32, ATP6V0E1, FTH1, SLC41A3, TOMM34, NOP16, WFDC2, MIF4GD, GRB2, FAM3B, AHCY, RPL28, COX6B1, FOXP1, GOLGA3, TSPAN3, ALYREF, KPNB1, USE1, TFF1, RPL36A, MSLN, PPT1, VIM, MYG1, ST3GAL1, RPL7, CLTC, SLC35B2, NFKBIZ, PDIA3, PLAAT3, TKT, IGFBP2, SMOC1, KRTCAP2, ACAA1, ACTL8, DDIT3, FAM174C, ETHE1, LAMTOR5, SEC61B, RPL27A, RUSC1, CCDC124, RALBP1, UBA1, BTG2, ARHGAP1, LRPAP1, PIGQ, RPL29, RPS27A, DAZAP2, AIG1, STOML2, RPS5, PEX11G, C6orf62, TNFSF10, ACAT2, UBE2L6, ACP5, PPP1R13L, MIF, TIMP1, SRSF6, UPF1, IFITM2, RPL37A, TMBIM1, MAPK13, IVD, SAA1, ASPH, NRBP2, NDUFV2, CIMAP1B, DDX3X, CKLF, NUDT8, EXOSC5, ZNF205, SF3B1, CCDC107, TIMM10, SEC22B, ALAS1, NDUFB10, BLVRB, CALD1, HSPH1, BOP1, ACSL3, ENY2, MDK, MBOAT2, ALDH3A2, MUCL1, SLC38A2, RPUSD3, KDELR2, FAM114A1, EAPP, SLPI, UBE2K, RGR, COA3, CHST12, S100A2, ARHGDIB, RPL11, RPS15, PRCP, CTSF, MUC5B, DDX56, PRKAG1, APEH, HSPA5, SLC33A2, AHSA1, SYNGR1, ST14, FNBP1, BCLAF1, NCCRP1, ART3, PDLIM5, RETREG3, NAT1, ANXA8L1, S100B, DDX49, NUDT14, PEG10, CBY1, EHF, NHERF1, BST2, AHNAK, RBMX, KDELR1, PRDX2, TOB1, NONO, ATG9B, GLTP, AP2M1, EEF2, FKBP4, GDE1, MT2A, RPS15A, BNIP2, RPL18A, TCOF1, MRPL14, IGFBP7, PRR13, FSTL3, PTN, CITED4, PRSS8, DNAJC9, GLI4, ANXA1, INAFM1, B2M, KLK10, GSTP1, PLTP, SF3B6, RHBDD2, NAA10, FST, TUBA4A, TFG, PSMA3, WDR54, PKM, NDUFA1, SHMT2, CALR, S100A14, ATP6V1F, CCDC12, MRPS9, QPRT, PTP4A2, DHCR7, SLC2A1, MRPL16, ORMDL3, HNRNPA2B1, SCFD1, DHRS7B, SYNM, AZGP1, MIIP, FTL, GRHPR, RPL24, LPAR2, TSPYL1, CSTB, RNF10, APMAP, CSTF3, TMEM11, MGST1, DPH2, ANKRD10, MRPL41, PSCA, TFCP2L1, PTGES, LRPPRC, MRAS, CLDN3, PNKD, DGCR6L, RHOBTB3, TXNIP, SELENOT, STRAP, MIDEAS, RTCB, FUCA2, CISD3, TMUB2, RACK1, NCSTN, BZW1, TAGLN, H3-3B, KRT7, RPL10, CCNB1, MPST, RTRAF, CDKN2A, BBLN, ERP44, ENTPD6, SLC25A37, RPL13A, PABPC1, PRSS23, ANXA11, VTCN1, GPATCH2, HMGN2, SNX1, RPS12, RPL19, DSC2, POLR2I, CLU, KLF4, TSPAN1, NUPR1, PLPP5, TRIM29, ARGLU1, RPL8, ARL1, NOL12, ABHD14B
Column: jci-134-164227-s199.xlsx-J2036_SS2-gene

Paper: PMC11364385 (part 9 of 11)
